Paper: PMC6998358
Gene lists read by software from the paper's tables and supplementary files (Rummagene). Names were converted to human gene symbols, whatever the organism studied; row order is not kept.

Column: 12964_2020_510_MOESM2_ESM.docx-2-Primers_for_real_time_RT-qPCR
Caption: Immunohistochemistry (IHC) staining and evaluation were consistent to the previous research [2**1**]  Additional file 1:Figure S1. (A) Flow cytometry gating strategies and representative plots. (B) RT-qPCR was performed to detected TET3 mRNA level in ESCC tissues and para-cancerous tissues. (C) RT-qPCR was performed to detected TET3 mRNA level in ESCC cell lines and normal esophageal mucosa epithelium cell line. Figure S2. Kaplan-Meier product limit estimator was applied to draw overall survival (OS) curves of 299 enrolled ESCC patients, compared according to TET3 expression level, in stage I-II (A), stage III-IV (B), grade I (C) and grade II-III (D). Figure S3. The knockdown (si-control vs si-TET3) and overexpression (ov-control vs ov-TET3) of TET3 in cell lines were verified with RT-qPCR (A) and Western blot (B). Figure S4. Tumor xenograft was applied to assess the proliferation ability of ESCC cells influenced by TET3 expression. ov-Control group was implanted into the left posterior flank and ov-TET3 group was implanted into the right posterior flank of the same mouse. (ns: no significance, *p < 0.05, **p < 0.01, ***p < 0.001). Figure S5. Dot-blot was performed to detect the 5hmC DNA level of ESCC cells with with PBS or LPS stimulation (left panel). The right panel shows the membrane stained with methylene blue as an internal reference. Figure S6. (A) RT-qPCR and Western blot were applied to detect HOXB2 expression upon LPS stimulation and knockdown of TET2. (B) RT-qPCR and Western blot were applied to detect whether knockdown of HOXB2 influenced TET3 expression. (ns: no significance, *p < 0.05, **p < 0.01, ***p < 0.001). Table S1. Antibodies, inhibitors and other reagents. Table S2. Sequences for siRNA (5′-3′). Table S3. Primer sequences for PCR (5′-3′)
Genes (5): POU5F1, NANOG, TET3, SOX2, PROM1

Column: 12964_2020_510_MOESM4_ESM.xlsx-Sheet1-Gene_name
Caption: We explored the downstream target of TET**3**  Additional file 3: Table S5. The differential genes detected with Nano-hmC-Seal-seq
Genes (338): ITGB1, ZNF598, KLF16, DCLK2, HMGCLL1, EPC2, MAFA, DNER, SNAPC4, MOGAT1, ENG, EXD3, C4BPA, C12orf60, TTC6, MYO1F, DAW1, SP140L, ZNF438, ZNF554, SCAMP2, ENTHD1, ZNF326, GRIK3, LSM14B, MPV17, ARMC9, FGF19, LRP1, NGLY1, SLC12A9, STC2, ALDH3B1, LMTK1, EPHA4, PRAM1, SLC16A14, COL4A3, BAHCC1, KCNE4, UGCG, HIRA, PSMD1, OPRD1, ZNF462, CIDEA, NPAP1, ADRM1, ACSL3, SSBP2, COL14A1, SLC71A1, TMEM230, PMP2, TRNP1, TAF3, MRPL21, OBSCN, TMEM39B, NCKAP1, CUL3, ABCA12, KANSL1L, PCNT, CCDC7, LONP1, MICALL2, PRPF8, DOCK10, EFNA5, TMEM150B, ZNF227, TMTC2, SIVA1, SGPP2, ERBB4, AGR2, MFF, CCNY, SLC25A36, FBXO46, G6PC3, STARD3, SERPINE2, ZNF71, WWC2, CRYAB, PLEC, DTWD2, CPT1C, PTER, CSPP1, PDGFC, CARMIL2, ZIC1, ABR, YTHDF3, NEIL1, VPS25, CDH18, DYTN, ZNF621, JPH4, DNAI7, NYAP2, SPATS2L, C2CD5, PIK3CD, MRPL20, TRIM5, DAAM1, ABCC6, ZNF574, GLS, WDR12, ECI1, GALNS, CPO, EXOC3L4, KLHL17, CDK5, GRB14, ITGBL1, TWF1, C2orf80, WDR97, PLPPR4, INSM1, CD28, PLCB4, C3orf22, AP1M1, GMEB2, GRIN2D, TMEM161A, SP110, FREY1, MMP26, KRT26, R3HDM4, ADH4, IMPA1, HS3ST6, ALG10, AKAP9, ZNF385C, KCTD11, AGXT, ZNF714, SYT7, KMT2B, MLLT10, ABCA9, ARAP2, LRRC72, GLRA3, TOP2B, SEC16A, C16orf96, GRIA2, IDH1, MAP2, GPR135, UCHL1, CAST, YARS2, FTO, GYS2, SLCO4A1, CDC25B, OIP5, KCNJ14, TRPS1, CFAP69, BAZ2B, ADGRV1, FBXL17, RHOF, SF1, NBEAL1, CTNNBIP1, SQSTM1, ALS2, CDH20, MYMK, UBTF, PKP2, NECAB1, ZNG1A, INHA, MSANTD1, KLHL36, LBX2, SLC46A1, CLPP, CACNA1B, WDR4, DACH1, PRDM6, CASKIN2, KCTD8, SPATA33, TGIF2-RAB5IF, ABO, LIN7C, HES7, ZNF608, COL12A1, SIRT2, SARDH, GIGYF2, STT3B, RERGL, BLVRB, TRIP12, NSMF, GPR158, CDH15, NEK7, TBL1XR1, SLC16A4, TCF7L2, POU1F1, CSTF3, HOXB2, STING1, PIP4K2A, STMN3, CSNK1G2, SLC4A7, DNAJC1, ANAPC2, RASGEF1A, ATOH8, TMEM184B, ADGRE5, DNM1, PEX6, ARGLU1, BBX, CACNB2, RAPH1, KYNU, PARD3, DOCK6, KIAA0825, PDCD6IP, ARHGAP33, ZDHHC2, ZBTB37, FNDC3B, SPATC1L, ARID5B, GAMT, ALS2CL, ACTL7B, CHST6, KIAA2012, EML2, ARID2, KLF5, TPD52L1, SPAG16, EIF3E, LRRFIP1, LHFPL2, CFAP74, VASH1, DCAKD, G3BP1, GJC1, MMP12, MFSD12, MROH2A, UNC80, GABRD, DEPDC1B, PAN3, ZAN, UGP2, OSTF1, CLCN7, JPH3, FAM234A, SLC27A1, CNTN1, SRRM3, ITM2C, CFAP68, PLCH2, PIGP, CARD16, BCL3, LRIG3, ZFHX4, BCL9L, KLHL10, GCK, LMO7, LRCH1, RANBP3L, NOTCH3, VPS11, BTBD2, ADRB1, SMARCB1, RPE, KCNJ16, PRCP, ADI1, TNS1, CYP4F12, S100A6, KLC2, PPP2R3A, LGALS16, ATXN2L, ERGIC2, TPD52L2, UBL3, RHOBTB3, PLCB3, NDOR1, AGFG1, ZNF584, ARHGAP12, TCEA3, PTBP2, ZFP90, PLSCR4, EDIL3, SAG, CWC27, NKIRAS2, KCP, BMPR1B, IL4R, TXN2
